Gene lists read by software from the paper's tables and supplementary files (Rummagene). Names were converted to human gene symbols, whatever the organism studied; row order is not kept.

Genes (24): CHD7, DUSP6, FEZF1, FGF17, FGF8, FGFR1, FLRT3, FSHB, GNRHR, HS6ST1, IL17RD, KISS1R, LHB, NDNF, NHLH2, NSMF, PROK2, PROKR2, SEMA3A, SPRY4, TAC3, TACR3, TCF12, WDR11
Column: mhealth_v8i11e21209.nxml--Household_ID
Caption: curve, number of abnormal days, and average reconstruction error (loss), which are shown in **Table 1**  Validation result for each household based on the trained modelHH0HH1HH2HH3HH4HH5HH6HH7HH8HH9HH10HH11HH12HH13HH14HH15HH16HH17HH18HH19HH20HH21HH22HH23HH24HH25HH26HH27HH28

Paper: PMC7695536
